Gene lists read by software from the paper's tables and supplementary files (Rummagene). Names were converted to human gene symbols, whatever the organism studied; row order is not kept.

Genes (312): A4GALT, ABCA1, ABCC1, ACAT1, ACAT2, ACSL1, AGT, AGTR1, AKAP13, AKT1, ALB, ALX1, ANGPT2, ANXA7, APOB, APOE, APP, AR, ARNT2, ATM, ATN1, ATOH7, BAG1, BATF3, BCL6B, BIRC5, BMP6, BSCL2, BUD23, C3, CAMP, CANX, CCDC134, CCR5, CD28, CD2AP, CD300C, CD40, CD40LG, CD55, CDKN2A, CFTR, CIITA, CKLF, CLCA2, CLCN5, CNOT7, COL14A1, CRABP1, CREBBP, CREM, CRYAB, CSF2, CSF3, CSNK1E, CTCF, CTNNB1, CTSD, CYP8B1, DAB1, DDI2, DGKZ, DICER1, DIDO1, DOCK8, DYSF, EBF3, EBI3, EEF1A2, EHF, EIF2AK2, ELF3, EP300, ERBB2, FABP4, FAIM2, FASLG, FCAR, FGF16, FLT3, FNIP1, FOS, FREM1, FREM2, FUT4, G6PC3, GABARAP, GDNF, GPNMB, GPR119, GSK3B, HGF, HINT1, HNF1A, HNF4A, HRAS, HRG, HSP90AA1, HSP90AB1, HTT, IFIT2, IFNA2, IFNAR2, IFNG, IFNGR2, IFNK, IFRD1, IGBP1, IGF1, IL10, IL10RA, IL12A, IL15, IL1B, IL2, IL24, IL27, IL4, IL5, IL6, ILK, INSIG1, IRAK1, IRF1, IRF2, IRF3, IRF7, ISL1, JAK1, JAK3, KCNE3, KDM2B, KDM4D, KDM6B, KHSRP, KRAS, LAMP1, LDLR, LEP, LHX1, LIPE, LIPG, LNPEP, LRP8, LSS, LY9, MAF, MAP2K3, MAPK1, MAPK11, MARK2, MAST2, MAX, MEF2A, MESP1, MITF, MPO, MRTFB, MTOR, MTPN, MYBBP1A, MYOC, NBR1, NDRG1, NEDD9, NFATC2, NFATC3, NFKB1, NKX2-1, NLRC5, NOS2, NOXA1, NOXO1, NPAS3, NR1H2, NR1H3, NR3C1, NR4A1, NSF, OAS1, OBSCN, OSM, OTX2, PAPPA, PARP9, PAX3, PAX7, PCYT1A, PER1, PFKFB1, PHF10, PIAS4, PKNOX1, PLK2, PLK4, POR, POU2F1, PPARA, PPARG, PPARGC1B, PPP2CB, PPP2R2A, PRDM1, PREB, PRKCD, PRKCZ, PRKDC, PRL, PSEN2, PTH, PTPN23, PTPN6, PTTG1, RAC3, RAD21, RAD50, RAF1, RARG, REL, RELA, REN, RFX5, RFXAP, RGS3, RHO, RICTOR, ROCK2, RPE65, RPS19, RPS6KA5, RUVBL1, RXRA, SAMSN1, SASH1, SDHA, SEPTIN9, SERPINE1, SGK1, SHARPIN, SIM1, SLAMF6, SLC16A3, SLC2A4RG, SLC9A3, SMAD4, SMARCA2, SMARCA4, SMC3, SNTB1, SOAT2, SOCS3, SOD1, SP1, SP3, SPARC, SPI1, SQSTM1, SSRP1, STARD3, STAT1, STAT3, STAT5A, STAT5B, STUB1, STX12, SUMO1, SUMO4, TACC3, TAF12, TAF4B, TAF9, TANK, TAP1, TDG, TFDP1, TFE3, TFEB, TFPI, TGFB1, TICAM2, TIMELESS, TIRAP, TLCD3A, TNF, TNFRSF1B, TNFSF10, TNIP3, TOB1, TP53, TPP2, TPPP2, TRIM24, TRIM29, TSLP, TXN2, TYK2, UCHL3, ULK1, UMOD, URI1, UXT, VAMP7, VDR, VLDLR, VPS45, VPS4B, WNT5A, XAF1, ZAP70, ZBTB16, ZEB2, ZNF202
Column: pone.0143057.s002.xls-total_set-Upstream_Regulator
Caption: of all molecules that met this statistical criteria are provided for further review (see **S2 File**)  (XLS)  Click here for additional data file

Genes (20): ATM, C1QA, C1QC, CASP3, CD74, CDC7, FRK, GNRHR, IL12B, NOXO1, PIK3R6, PNP, PSMA5, PSMB10, PSMB9, PSMD5, PSME1, PSME2, SLC2A4, WT1
Column: pone.0143057.s003.xls-dgidb_export_drugs_xls-Gene_symbol
Caption: The drug list is presented in full in **S3 File**  (XLS)  Click here for additional data file

Genes (213): AADAC, ABCA1, ABCC12, ACTR6, ADAP2, ALOX15B, ANKRD34B, AOC1, APCS, APOD, ARMC2, ASB14, ATM, AVIL, B2M, B3GLCT, BDKRB2, C1QA, C1QC, C3, C4B, CA4, CALCOCO2, CASP3, CCDC171, CD74, CDC7, CHD1L, CHIA, CIART, CLSPN, CNGA1, COG4, COL11A1, CRABP2, CREB3L4, CRYBB2, CRYBB3, CTSG, CUL5, CYBA, DDIT4L, DDX17, DHDH, DLG4, DNAJA4, DNASE1L2, DPEP1, DSC1, DSEL, DTX3L, EDNRB, EEF1AKMT2, EFEMP2, EHD3, EHF, EIF5B, ELOVL5, ENDOD1, ERAP2, ETV7, FADD, FADS2, FAHD1, FAM53C, FBL, FILIP1, FKBP5, FRAS1, FRK, FRRS1, GALE, GAMT, GATM, GBA3, GBGT1, GCNT1, GCNT3, GIMAP5, GNRHR, GPALPP1, GPR61, GRK1, GRK5, GSTT2, HCLS1, HEPACAM, HIF3A, HIP1R, HLA-DQA1, HLA-DRB1, HMBS, HSD11B2, IFI30, IKBIP, IL12B, IRF1, JAM2, KLF11, KLHL33, KRT78, LAMB3, LCAT, LCN15, LOXL2, LPO, MARVELD2, MBD1, MCTP2, MELTF, METTL21C, MFAP2, MFAP4, MIEF1, MYH6, MYH8, MYMK, NAGS, NAT1, NEK10, NEURL3, NFIL3, NME4, NOX1, NOXO1, OCA2, OLFM4, OPN4, OTOS, PADI2, PANK1, PAQR8, PARP15, PCOLCE2, PEAR1, PER1, PIBF1, PIK3R6, PIPOX, PLAC8, PLCG2, PLEKHF1, PMEL, PNP, PRF1, PROKR2, PSMA5, PSMB10, PSMB9, PSMD5, PSME1, PSME2, PTK6, PTPN6, PTPN7, PTPRH, RAB34, RAI1, RBM24, RIOK2, RNH1, S100A3, SCEL, SCO1, SEMA4G, SHTN1, SLC13A3, SLC16A12, SLC22A6, SLC24A5, SLC25A35, SLC28A3, SLC2A4, SLC34A2, SLC47A1, SLC7A8, SNAI1, SOX11, SRSF2, SSR3, STAT4, STC1, STK35, SUZ12, SYDE1, SYNGR1, TAP2, TAPBPL, TAS1R1, TC2N, TECTA, TIMM29, TMEM174, TMPRSS4, TMTC2, TNFRSF14, TRIM2, TRIM29, TRIM35, TRPV1, TSPAN5, TUBGCP4, TWF2, TYRP1, UGT2A1, ULK2, WDR64, WT1, XPA, ZBTB16, ZG16B, ZNF683, ZNHIT1
Column: pone.0143057.s001.docx-0-Gene_Symbol
Caption: for putative biological inference, were considered further for statistical enrichment tests (Table A in **S1 File**)  (DOCX)  Click here for additional data file

Genes (6): ATM, GADD45A, IRF1, SLC24A5, STAT4, TLR2
Column: pone.0143057.s001.docx-1-Gene
Caption: for putative biological inference, were considered further for statistical enrichment tests (Table A in **S1 File**)  (DOCX)  Click here for additional data file

Paper: PMC4699850
